Paper: PMC6591565
Source: Rummagene, which extracts columns of genes from supplementary tables. Genes are given as human symbols even where the study used another organism, and not in the table's order.

Column: bsr-39-bsr20190621.nxml--Gene_symbol
Caption: tool named CircPrimer [63] and their expression and function in BCa are listed in **Table 2**  Dysregulated circRNAs in BCaGTPBP3TADA2AVRK1GFRA1IRAK3ANKS1BEPSTI1ABCB10DENND4CRNF111PRKAR1BSCMH1PRELID2
Genes (13): PRELID2 IRAK3 EPSTI1 ABCB10 PRKAR1B DENND4C ANKS1B TADA2A SCMH1 GFRA1 GTPBP3 VRK1 RNF111
